Paper: PMC9044904
Gene lists read by software from the paper's tables and supplementary files (Rummagene). Names were converted to human gene symbols, whatever the organism studied; row order is not kept.

Column: fendo-13-867448.nxml--Proteins_associated_with_ERα_stability
Caption: inhibitor proteins (EPIP) vary from being transcriptional coregulators, kinases, E3-ubiquitin ligases, or deubiquitinases ( **Table 1**)  Principal proteins involved in the ERα stability and subcellular transport in breast cancer cellsProteincABLGSK3LMTK3DNA-PKCK2PIN1MINDYOTUD7BUSP7USP15USP35HOIL-1RNF8RNF31RNF181SHARPINSMURF1TRIM11TRIM56BRCA-1/BARD1RBMUC1ZNF213FEN1CalcineurinCaMProteins associated with the subcellular distribution of ERαCRM1DYNLL1MEMOMNARMTA1PTPH1HER2Cav1
Genes (26): CALM3, DYNLL1, ERBB2, FEN1, LMTK3, MEMO1, MTA1, MUC1, OTUD7B, PELP1, PIN1, PTPN3, RB1, RBCK1, RNF181, RNF31, RNF8, SHARPIN, SMURF1, TRIM11, TRIM56, USP15, USP35, USP7, XPO1, ZNF213
